Paper: PMC7261828
Source: Rummagene, which extracts columns of genes from supplementary tables. Genes are given as human symbols even where the study used another organism, and not in the table's order.

Column: fphar-11-00746.nxml--Samples_1
Caption: which indicates minimal difference among samples, including three denatured samples, S41, S42, and S43 (**Table 1**)  Similarity analysis of chemical fingerprint from different batches of LHQWS23S24S25S26S27S28S29S30S31S32S33
Genes (8): RPS13 RPS15 RPS16 RPS17 RPS18 RPS19 RPS20 RPS21

Column: fphar-11-00746.nxml--Samples_2
Genes (9): FAU HTR1E RPS23 RPS24 RPS25 RPS26 RPS27 RPS28 RPS29
